Paper: PMC4877711
Source: Rummagene, which extracts columns of genes from supplementary tables. Genes are given as human symbols even where the study used another organism, and not in the table's order.

Column: srep26499-s2.xls-Differential_ratio_1_3-Gene
Caption: Supplementary Table S1
Genes (296): CBR1 LDHA RGN GAMT DNPEP RRBP1 DECR2 MT-CYB RBP2 LTBP2 ACOT2 PPM1A LSP1 AEBP1 SET AHSG FEN1 LXN TPP2 HRG AMBP HINT1 SNRPD3 ZYX ERP29 PDIA6 CTH HMGA1 TSNAX NQO2 HDAC6 MCAM ADK ASGR2 TJP2 POSTN ALDOB ADH1B PALMD DUS3L TNXB PSME1 EHD2 CFB HNRNPC NCF1 P4HB SEC13 TES QDPR A1BG LMO7 EFEMP1 ALDH1L1 ACY1 LCN2 DCXR FUBP3 PLPBP GSTM3 RAN S100A9 ITIH2 AGFG2 DDX39A THRB HGD GYS2 GALT NCKAP1 LMAN1 FN1 STMN1 PNPO THOP1 HMGB2 ITIH3 SERPINA3 AGL PBLD NNMT CBS BASP1 PDIA3 AP2S1 GBF1 KHK NUDC SULT1B1 DAO XRCC5 NOLC1 FBLN2 APOA1 TKT GSTP1 GANAB CPSF6 CYCS SDSL PFDN5 NUDT5 PCID2 MAGOHB ACSL1 VASP RCC2 MTHFS HSPA8 FTCD G6PD ACOX2 LBP PARK7 ABCE1 NME2 TPM3 FABP1 ACACB CAP2 ANXA2 ACSL4 XYLB GRB14 ERVMER34-1 ERP44 CTSA MGMT APOA4 ELOA RRAS2 PALLD GLOD4 ERO1A IFIT2 PPIB PXDN PTMS GNE TTC36 HSPA5 SULT1A1 AFMID KNG1 C6orf58 FDPS TGM2 ADO KIF5B RBM3 PEA15 PHYH S100P INF2 MSH2 CNBP CMBL ENAH PTMA HK1 TOP1 BHMT2 VCAN GSTO1 A1CF S100A8 MX1 GSTT1 SNX27 GNMT HMGB1 PEBP1 CNDP2 PGAM1 MYDGF ABCD2 GALK1 BLMH PECR MRC2 SULT1E1 CALR UACA GPC6 ECI2 ANXA3 PDIA4 SF3B2 PHKG2 HSPA9 MMP9 F13A1 SNX3 BLVRB VBP1 APOA2 GSTA1 ADH6 C1S IFIT1 MAP4 AIMP1 PCNA MCM2 TBCD DPYS ITIH4 NID1 CRYL1 CLIC1 PURA ACSS2 HEBP1 GSX1 ADH5 OPLAH FUBP1 BHMT TERT BAAT MYH9 RBKS PTGR1 HAO1 GCHFR ADH1A HAGH UBR4 ALDOA TTPA SCRN2 GPX2 GALM ADH4 NAMPT AKR1B10 PGM1 PARVA PRDX2 GSTK1 SYNC CAVIN2 PYGL AZGP1 LDHB FKBP2 ORM1 FGGY FBLN1 TTC38 PRDX1 PROS1 TNS3 APOE ANXA1 S100A12 PRDX6 SCP2 CNN3 C1R NIT2 PPM1G SULT2A1 SAA4 GRHPR HNMT ANXA4 PALM3 MYLK COASY HDDC3 CAPG GNPNAT1 SERPINA1 THBS2 CYB5A PARP1 ACOX1 DDC VSX2 PRDX4 TPM4 BUD31 EHD3 GSTM1 KYNU STAT1 STAT3 MVP MCM6 XDH RIDA APOH ANXA6 PHGDH ALDH2
